Paper: PMC2563027
Gene lists read by software from the paper's tables and supplementary files (Rummagene). Names were converted to human gene symbols, whatever the organism studied; row order is not kept.

Column: mv-v14-1799.nxml--Gene
Caption: polymorphisms were identified in the coding exons and surrounding introns of these candidate genes (**Table 2**)  Polymorphisms identified in candidate genes in family with total congenital cataractHSPB7FBXO42EFHD2ZBTB17CAPZBFBLIM1ALDH4A1MFAP2
Genes (8): ALDH4A1 HSPB7 MFAP2 CAPZB FBXO42 FBLIM1 ZBTB17 EFHD2
